Paper: PMC2822117
Gene lists read by software from the paper's tables and supplementary files (Rummagene). Names were converted to human gene symbols, whatever the organism studied; row order is not kept.

Column: v1.xml-Table_1-Gene
Genes (8): DUOX2, DUOX1, NOX4, CD33, NOX3, NOX1, CYBB, GAPDH
